Paper: PMC2941116
Gene lists read by software from the paper's tables and supplementary files (Rummagene). Names were converted to human gene symbols, whatever the organism studied; row order is not kept.

Column: scrt24.nxml--Unnamed_4
Caption: from teratomas generated by the injection of nhpESCs into severe combined immunodeficiency (SCID) mice [**1**]  Twenty-five genes over-expressed in Ben-Yehudah and colleagues [1] and Mitalipov and colleagues [117]Gene symbolPTPRZ1NANOGFLJ16517LIN28MAL2SPP1PDZK1SALL1MYCNNELL2TACSTD1OTX2APOA1SH3GL3MBD2PODXLCECR2EBAFCYP26A1POU5F1LOC112868ST8SIA4ZIC3LCKGDF3
Genes (23): EPCAM, SPP1, NELL2, ST8SIA4, LEFTY2, MAL2, PODXL, OTX2, ZIC3, SH3GL3, POU5F1, PTPRZ1, CECR2, APOA1, MYCN, GDF3, NANOG, MBD2, LCK, LIN28A, PDZK1, CYP26A1, SALL1
